Gene lists read by software from the paper's tables and supplementary files (Rummagene). Names were converted to human gene symbols, whatever the organism studied; row order is not kept.

Genes (540): LRRTM2, CAPRIN2, CEP126, GNAL, BMAL2, EEF1A2, GRIP1, RBFOX2, TMEM132B, PAK3, MDGA2, CNNM1, TAGLN3, TASP1, PKIB, RASGRF1, AMPH, EPDR1, AP3B2, RNF128, SLC24A4, MEGF8, FABP3, CAP2, AACS, TRIM32, FAR2, NTN4, SHISAL1, KCNH1, EBP, CACNA1I, PAK5, CDH9, LHFPL4, KLHL29, RNF112, RIMBP2, PTPRN2, GABRG2, SLC29A1, KIAA1217, GAD1, N4BP2, AGAP2, MMP16, FBXL20, PLEKHA6, DPP6, NDST4, PLD3, WIPF3, HMGCLL1, VWA5B2, GABBR2, KCNC1, RAB27B, SIDT1, DCK, PAM, MTUS2, BCL11B, SLC44A5, SLC6A7, PARP8, CAMTA2, KCNT1, P4HA2, LRRC39, SETBP1, NT5DC3, PHLPP2, CHGB, PLCL2, CHGA, BABAM1, CBLN1, TRIM37, BCL7A, MYH7, OLFM3, NAALAD2, PIN1, SCN2A, TLE5, ADD2, GAS2, IGF1, KLHL13, SLC35F2, UNC13A, SLC2A13, GRM1, SEC61A2, RGS4, SLC16A7, NPR3, CCNG2, GLS, ATP2B3, POLQ, STAR, ASNS, HGFAC, SORCS1, SLC9A2, CDH7, KCNH2, NECAB2, NMNAT2, KCNIP2, SNAP25, GAD2, CDKN2D, ANK1, GLS2, MCF2L2, SUSD4, BEX2, CHRNA2, SSTR1, STMN2, UNC5A, PTPN5, CLGN, PHTF1, NRXN3, TRIM36, CAMK2A, PCYOX1L, CPNE9, ADAM11, SLC25A27, WASF1, CC2D1A, BICDL1, PCDH8, EIPR1, TRIM3, CDK8, AFF3, IQSEC3, HDAC9, ECE2, LMO7, KAT8, GNB5, CCDC85A, FAXC, ALDH1L2, MARK1, STAC2, CACNG3, KIAA0513, FBXL2, AIP, BEX1, STXBP5L, SDK2, NNAT, ELMOD1, KCNH3, HPCAL4, PTPN4, SRM, RAB15, SLC7A8, SLC7A14, PTPRR, SCN1A, RAPGEF4, STX1A, CELSR3, ARHGAP44, PTPRN, RASD2, RNF175, PRMT8, KIF1A, GABRA3, ARHGAP20, ZFR2, CYFIP2, NCOA5, CDC7, CACNA1C, CDC25B, SLC7A6, PDZD4, TIMM50, CLSTN3, ULK3, THY1, DLX6, WSCD2, GDA, SNRPN, SYT17, HOOK1, B9D1, RBP4, PCSK2, NRSN1, ALG6, NMT2, IGSF21, KLHDC3, CELF4, FGF14, FNBP1L, FXYD6, FSD1, CACNA1A, PRPS1, HAGH, PDE10A, TTC9, KCNAB2, TRPC4, PACSIN1, ZFYVE9, SGSM2, RAI1, NEDD4L, DNAJC5, PIGZ, JAK2, ZNF385D, SYT6, CSMD2, DOP1B, PCDH15, INA, RIPOR2, GRIA3, PILRB, ACHE, GALE, FBXL16, GMCL1, BCL11A, RNF113A, LRCH2, MAL2, NEFH, GNB3, IMMP1L, DGKB, IAH1, ARSF, JPH1, CYB561, R3HDM1, ATG16L1, OSBPL10, ACYP1, STAT4, SMARCD3, UCHL1, BAIAP3, NREP, CIT, SYT7, KIF5A, MEIS3, VSTM2L, ACD, KIAA1549, STS, SLC4A10, ZFYVE27, SHFL, KCNC4, SPHKAP, RSPO2, SLC41A2, MAST1, SPEF2, HUNK, ARMCX5, TTLL1, JAKMIP1, IGFBP5, LRRC7, CNTN5, RBM24, ADAMTS6, ACTL6B, UBE3D, TSPAN13, PATJ, RND2, SYT1, L2HGDH, SEMA4G, CHD5, L3MBTL2, TACR1, ATP8A2, PTHLH, MAPK9, EPB41L4B, DACH2, NRSN2, SYT16, SEMA6C, CNTN4, KCNN2, CBLN4, CRACD, OLFM1, HCN3, ME3, SLC17A7, DCTN3, CDK14, TMEM106C, RAB3A, GABRB2, ARHGAP28, SLC32A1, IGFBP3, GABRA1, METTL26, SLC25A14, ARL6, GRIP2, SLITRK3, PKD1, TMEM25, SNAP91, EPHA5, BEND6, SLC12A5, HAPLN1, MAPK10, STXBP1, ADAM23, NAPB, SLC35F4, PAFAH1B3, TACC2, CDH8, SH3GL2, ITPR1, CDH18, SRSF12, SRRM4, INPP4B, THRB, CNTN3, CYP2E1, TTC39B, HEXB, ELAPOR1, PPARGC1B, TLE2, MRAP2, ZNF780B, DCX, PAK1, DGCR6L, TRIM24, B4GALT6, SYT4, GPR12, RASAL2, LGI2, NCDN, TUSC3, COQ3, FRY, SHC3, SLC10A4, SEZ6L, NEXMIF, SYT13, DNAH6, PLPPR5, JHY, EHD3, MCF2, ARPC5L, DISP2, OXCT1, DNM1, DUSP26, PPOX, PLPPR4, PPP1R1A, DLG3, SLC6A15, GSDMB, ENTREP2, EPHB6, PITPNM3, UNC5D, SLC47A1, URGCP, RIMS1, ATP1A3, CAND2, UNC80, SYN1, GDAP1L1, RPH3A, JPH4, NEFM, MAP3K9, CPLX2, CRMP1, IQGAP2, GLRA2, PCNX2, APBA1, CHRM3, CAMK1G, FGF13, NRXN2, KHDRBS2, CRHBP, MAP2, SYNGR3, RPS6KA6, DOC2A, GUCY1B1, PLK2, DCLK1, DNAAF11, SCN2B, PODXL2, CORO2A, NISCH, TBC1D7, LHX6, ZNF142, TUFT1, UBE2T, KCNA6, GPR83, ATRNL1, COCH, SEMA4F, REEP2, GRIA1, FHOD3, SURF2, APAF1, OPRK1, RAB9B, CACNG8, FGF9, KMO, PRKAR2A, SERGEF, SPAG1, FLRT3, DLX5, TSHZ3, APBA2, MMP24, LRRC4, ICA1, PCDH11X, GGA2, LIN7B, CACNA1B, ZNF711, CNTN1, UBASH3B, C1orf35, SULT4A1, DRP2, GRHL1, DGKD, TBC1D9, ABTB3, LRRFIP1, ABCC5, RAPGEFL1, HOOK2, CDO1, FGF12, LRP11, PPL, ZNF385B, ST8SIA1, RAB3C, ELOVL4, CNTN6, PXDNL, BID, REEP1, SEZ6, SNTG1, CPNE5, RTN1, RIMS3, ARHGEF17, PPFIA4, GABRA4, SCN3A, SCN7A, NYAP2, UNC13C, SLC8A3, NXPH2, SNCB, PLS1, NUDT10, YTHDC2, ASPHD2, SORCS3, EPHA7, MICAL2, TIAM2, LNX1, MYO16, SEMA5B, RFK, PLXNC1, OSBPL3, DGKE, SYTL5, ST8SIA5, ALDH5A1, ELAVL2, TMEM59L, HRH2, SLC1A1, HECW1, DGCR2, VOPP1, EPHA3, GPR158, PLEKHA5, SLC26A4, CNKSR2, OCA2, JPH3
Column: 41598_2020_65916_MOESM7_ESM.xlsx-Neurons-Supplementary_Table_S3_The_expression_levels_of_cell-type_specific_genes
Caption: 59 microglia-, and 48 endothelial- specific genes in CTE, CTE/AD, and AD (Supplementary Table **S6**)  Supplementary Table 6

Genes (119): SLC14A1, KCNN3, SLC13A5, PREX2, AGT, TRIM47, PAPLN, MLC1, MT3, SOX9, PRDM16, MGST1, PDLIM3, MT1G, GFAP, PRCP, THSD1, EPHX1, SERPINE2, MYO10, CTSH, IL33, PRSS35, LGI4, HEPH, ITGA6, SLC7A10, GLUD1, FGF2, PARP9, ITGA7, SPARCL1, TNS3, PRODH, EFEMP1, DTNA, GNA14, TMEM47, GJB6, SDC4, KCNJ16, SLC25A48, FAM167A, DGLUCY, CLU, PCYT1B, VEGFA, PSD2, DDAH1, DNAH7, CDH20, SLC1A2, SNTA1, CYP4V2, PPP1R1B, ALDH1L1, SPATA6, STON2, HSD17B6, NOTCH2, PHKA1, TPD52L1, NKAIN4, PALLD, CLDN10, BMPR1B, GJA1, TP53BP2, NACC2, PCSK5, WLS, LIFR, GLIS3, PLA2G5, RGS20, BCAN, RIDA, ZNF423, LIX1, APCDD1, HGF, LHX2, WFS1, ACSBG1, WIF1, FAT1, PAMR1, BBS2, NT5E, CD109, ITM2C, FADS2, GPAM, AMOT, ENTREP1, LAMA1, RNF43, MSI2, ACSS1, BBOX1, MRO, IRAG1, ACACB, MMD2, ADGRA3, TULP3, ARHGEF26, PLTP, FAS, SLC39A12, TTPA, NHSL1, TRPS1, APOE, ITGB4, EDNRB, GLI3, MFGE8, RLBP1
Column: 41598_2020_65916_MOESM7_ESM.xlsx-Astrocytes-Supplementary_Table_S3_The_expression_levels_of_cell-type_specific_genes
Caption: 59 microglia-, and 48 endothelial- specific genes in CTE, CTE/AD, and AD (Supplementary Table **S6**)  Supplementary Table 6

Genes (61): CLCA4, CLDND1, PLPP2, SGK2, ATG4C, TF, SLC44A1, LHPP, PIP4K2A, MOSPD2, CA14, SOX8, COL9A3, SECISBP2L, LDB3, SEMA6A, SLAIN1, RHOU, WHRN, FAM124A, PACC1, RNF130, GAB1, CRYAB, C10orf90, SLC12A2, KCNJ2, GALNT6, FRYL, CERS2, TMTC4, TJAP1, PRRG1, CDH1, CAPN3, ENPP2, GOLGA7, PLCL1, HSD11B1, GLTP, ST18, CNDP1, ADAMTS18, FOLH1, ERBB3, CLDN11, RTKN, MAST3, VEZF1, CREB5, SLC31A2, NIPAL3, FAM107B, TMEM123, ADIPOR2, TMEM165, C21orf91, CDH19, FRMD4B, ELOVL1, DUSP10
Column: 41598_2020_65916_MOESM7_ESM.xlsx-Oligodendrocytes-Supplementary_Table_S3_The_expression_levels_of_cell-type_specific_genes
Caption: 59 microglia-, and 48 endothelial- specific genes in CTE, CTE/AD, and AD (Supplementary Table **S6**)  Supplementary Table 6

Genes (59): CMTM6, LCP1, ADGRE2, NCKAP1L, EBI3, SASH3, P2RX4, ALOX5AP, TLR2, CTSC, AOAH, CYBA, IL1B, CD86, IL18, RGS10, SAMSN1, SIGLEC8, LHFPL2, CASP1, CD53, PLVAP, DOCK8, PLEK, IRAK2, RGS1, IGSF6, CD84, PTPRC, ADAM28, DHRS9, CD83, WDFY4, IL10RA, HAVCR2, VSIG4, BLNK, SLC1A5, SLCO2B1, TYROBP, C3, TASL, TBXAS1, SLC2A5, PIK3AP1, CSF3R, BCL2A1, ITGAX, HCST, IL1A, FCGR1A, SCIN, STK10, TREM2, IL1RN, ABCB4, SIGLEC10, PIK3CG, EGR2
Column: 41598_2020_65916_MOESM7_ESM.xlsx-Microglia-Supplementary_Table_S3_The_expression_levels_of_cell-type_specific_genes
Caption: 59 microglia-, and 48 endothelial- specific genes in CTE, CTE/AD, and AD (Supplementary Table **S6**)  Supplementary Table 6

Genes (48): FOXC1, PDLIM1, CFH, LGALS1, ETS1, TBX18, HIGD1B, NID1, NR4A1, MCL1, CEMIP2, CALD1, LRRC32, GNG11, TWIST1, LAMA4, TINAGL1, FXYD5, IFIH1, IFI44L, BIRC3, OMD, IRF1, ANXA3, GIMAP4, SLC39A8, TBX3, ADCY4, ABCG2, CLEC1A, DCN, IFI44, TES, UTRN, IL32, CRISPLD2, SIK1, KLF10, ICAM1, ANXA1, FOXF1, EDN3, MECOM, ZC3HAV1, IL6, KLF4, NFKBIA, GGT5
Column: 41598_2020_65916_MOESM7_ESM.xlsx-Endothelial-Supplementary_Table_S3_The_expression_levels_of_cell-type_specific_genes
Caption: 59 microglia-, and 48 endothelial- specific genes in CTE, CTE/AD, and AD (Supplementary Table **S6**)  Supplementary Table 6

Genes (237): CHN1, PTPRR, CACNB1, PPFIA4, VIPR1, P2RX5, RHOBTB2, STAT4, TUSC3, FBLN7, MLIP, NRSN1, PRICKLE1, HMGCR, PLCH2, FHL2, SLC25A12, ST6GALNAC5, KCNK1, BTBD10, FGF14, IGSF3, SULT4A1, GRIA4, CAMK2A, KCNS1, STYK1, MAPK13, LSM11, ACOT7, KIAA1549L, UNC5D, GLT1D1, SLC30A3, EPB41L4B, CAMKK2, SYP, UNC5A, STMN2, RAB6B, GAD2, SORCS1, TBC1D30, RSPO2, NAPB, NDRG3, MCHR1, PTPN5, NT5DC3, PCDH8, KCNIP2, CAMK4, SUSD4, DNM1, SEZ6, GOT1, ELMOD1, CEP170B, RAB27B, ATP6V1B2, ATP8A2, USP11, RBFOX1, ABCC8, TSPAN13, GABRA3, SLC12A5, FLRT3, DRP2, EFNB3, UNC80, VSTM2L, ATP2B3, KCTD1, GLS, PRDM8, PRSS16, FAXC, MAP2, MICAL2, SPATS2, WIPF3, GPR158, SH3GL2, ADCYAP1, GABRB2, RAB3A, TOMM34, RAB3C, EGR4, ELAVL2, NCDN, SYT13, THY1, STXBP5L, KCNH3, ACTL6B, BZW2, AHRR, PIANP, HECW1, TMEM132D, BCL11A, NCALD, ELOVL4, PAK3, CA10, GRIA2, STXBP1, OSBPL10, SLC17A7, SRRM4, MEF2C, DLG3, PRKCG, FBXL2, CCKBR, KIAA0513, HLF, RAB15, REEP1, IQSEC2, TRIM36, AMPH, NIPAL2, ICA1, GLS2, LGALSL, LMO7, ATP6V1C1, FSTL4, PPL, FGF9, ATP2B2, RTN1, SYT7, B4GALNT1, ADAM23, NLK, KMO, UCHL1, CAMK1G, SNAP25, LRRTM2, NDFIP2, SYT1, SNAP91, TTC39A, TAC1, ZNF385B, AP3B2, GABBR2, MARCHF4, PLPPR5, KCNC1, ATP2B1, CHGA, PTH2R, STX1B, KCNS2, PCDH11X, GRIA3, ADD2, SLC27A2, R3HDM1, SCN2A, PCSK2, SLC8A2, LARGE1, SYNGR3, GABRG2, TMEM59L, CNR1, ATP1B1, RASGRF2, REEP5, HTR2A, CBLN2, AK5, PLK2, PDE1B, ACTR3B, KLHL29, NUDT10, TAGLN3, TOLLIP, GABRA1, NECAB1, UNC13A, BICDL1, OLFM3, UNC79, SYT5, UBE2T, CAMKK1, NDRG4, GRM1, ZNF365, NMNAT2, LRFN2, NSF, SYT4, RGS4, INA, WASF1, SERPINF1, TESPA1, ME3, ASB2, NPTN, CLSTN3, FGF12, XK, NEFM, IPCEF1, SNCB, ELAPOR1, ARK2C, RPH3A, ATP1A3, MAP3K9, GAD1, MAL2, PTK2B, RASL11B, CACNA1B, CACNG3, ENO2, MAPRE3, B4GALT6, WDR7, NCEH1, NGEF, DACH2, CHGB, STAR, TBR1
Column: 41598_2020_65916_MOESM9_ESM.xlsx-Sheet1-Supplementary_Table_S8_Gene-gene_connection_scores
Caption: including GABRA1, PTPN5, RAB3A, KIAA1549L, SLC12A5, PLK2, SYT7, AP3B2, STXBP1, and PCSK2. (Supplementary Table **S8**)  Supplementary Table 8

Genes (288): RASL11B, RHOV, AP3B2, NUAK1, SLC12A5, IPCEF1, PTH2R, MICAL2, SLC1A6, UBE2T, KIAA1549L, AFF3, PRDM8, FHL2, LANCL3, PHTF1, NDRG4, GABRA1, NAPB, LSM11, MAPK13, SLC6A7, KCNH3, ATP2B2, HTR2A, MAPRE3, ATP2B1, HAS1, SORBS2, HECW1, ME3, PTPRN, MYO15A, ELAVL2, MEF2C, BCL11A, ADAMTS3, SLC17A6, ITPR1, GABRG2, BEX2, GRIA3, FGF9, PGRMC1, CCKBR, DACH2, CACNA1B, SLC32A1, PEX11B, CDH8, PRRG3, TUSC3, ARMC9, PNCK, CDH13, WASF1, STYK1, ACHE, PRMT8, DNM1, NIPAL2, CA10, VIPR1, SEH1L, SCN2A, ADAM19, SERPINF1, ASB2, ASIC2, GRIA4, SYP, ICA1, RBFOX1, WIPF3, CEP170B, GPR158, RHOBTB2, PLPPR5, TMEM178A, SPHKAP, ABCC12, GLRA2, P2RX5, EFNB3, ATP8A2, RAB15, TSPAN13, RAB27B, PDE1A, NEXMIF, TAC1, RSPO2, SLC27A2, PAK3, KCNK1, SYT4, PPFIA4, LGALSL, PCSK2, SULT4A1, EGR4, MAP2K4, TBR1, PLD3, CDH22, UNC79, CAMK1G, TNFRSF21, REEP1, PTPN3, TOLLIP, KCNS1, OSBPL10, RTN1, TOMM34, SNCB, GLT1D1, CAMKK2, ATP1A3, NRN1, THY1, NMNAT2, SCN2B, AK5, RTN4, ICAM5, ACTR3B, PLCH2, SPATS2, AHRR, ADD2, TAGLN3, EPHA5, STMN2, GLS2, ZNF385B, NLK, KCNA1, CBLN2, SORCS1, CDH18, KCTD1, CHGA, PPP3CA, MLIP, SLC30A3, SEZ6L, BICDL1, SYN1, SLC8A2, R3HDM1, GAD1, RAB9B, KLHL29, UNC13A, TTC39A, NECAP1, DRP2, NEFH, FAXC, ANO3, CACNG3, KIAA0513, SYT7, CHGB, NCALD, RAB6B, SNAP91, DLG3, AFF2, SH3GL2, BEX1, UNC5A, CACNA2D1, FLRT3, TESPA1, NGEF, ZNF365, ELAPOR1, STXBP5L, RTN3, FGF14, OLFM3, KCNS2, IGSF3, NECAB1, RNF128, PRICKLE1, SYT5, SEZ6, ELMOD1, BZW2, UCHL1, LARGE1, ATRNL1, CAMKK1, RAPGEFL1, CCNA1, STXBP1, NDFIP2, NT5DC3, FABP3, KATNB1, MEF2D, REEP5, WDR7, SUSD4, PLK2, RNF175, TRIM37, SYT13, UNC5D, INA, GLS, LRRTM2, SNAP25, NRSN1, GPR12, PPP3CB, CLSTN3, TRHDE, VSTM2L, PTPRR, MAL2, CHN1, ATP2B3, RAP1GAP, HLF, CAMK4, SLC35D4, LRFN1, LNX1, FBXL2, TRIM36, YWHAH, RASGRF2, ACOT7, GDA, MCHR1, GLRB, KCNC1, TMEM132D, ASPHD2, NEFM, KCNIP2, NSF, STAT4, ADAM23, USP11, SYT1, CHRD, MAP3K9, GAD2, RGS4, GRIA2, GABBR2, CHRM3, PTK2B, ATP6V1B2, CAMK2D, PAK1, ACVR2A, MAPK9, SLC7A8, FBLN7, PTPN5, PIANP, SLC17A7, ATP1B1, STAR, HMGCR, RAB3A, FSTL4, PPL, MAP2, UNC80, GABRA3, NPTN, FGF12, RIMBP2, RBFOX2, TBC1D30, SYNGR3, SRD5A1, CNR1, AMPH, B4GALNT1, ARK2C
Column: 41598_2020_65916_MOESM9_ESM.xlsx-Sheet1-Unnamed_1
Caption: including GABRA1, PTPN5, RAB3A, KIAA1549L, SLC12A5, PLK2, SYT7, AP3B2, STXBP1, and PCSK2. (Supplementary Table **S8**)  Supplementary Table 8

Paper: PMC7264177 (part 3 of 3)
